Paper: PMC9330219 (part 5 of 7)
Source: Rummagene, which extracts columns of genes from supplementary tables. Genes are given as human symbols even where the study used another organism, and not in the table's order.

Column: DataSheet2.xlsx-Table_S7-Table_S7_Significantly_differential_genes_in_A549_CDDP_cells_treated_with_proline_compared_with_the_A549_CDDP_cells_Group_2
Caption: Click here for additional data file
Genes (2212): ALMS1, SOCS5, PPP1R15B, CGAS, TLE5, RSPO3, FBXO28, C3orf52, CYP1B1, NELFA, ANXA8, SRSF10, CRIM1, MADD, HCFC1R1, SRSF5, HSPA8, CETN2, DEK, DDX5, KMT2C, BRCC3, SKIL, MAP2, MB21D2, ZNF185, MARK4, FBXO27, IQGAP3, TMEM33, XPOT, EIF4EBP1, RITA1, RSL24D1, WDR26, SMARCA2, PRDX1, DSTN, ERAP1, BMS1, LMTK3, AP3D1, UTP6, DDX18, PMS1, PLCB4, GALNT9, P3H3, FBXO30, HKDC1, EPRS1, PRDM2, THAP2, CFLAR, ECE1, NUP50, NIFK, RNF24, FRK, EPHA2, SDE2, TOB1, DDIT3, BZW1, MAGOHB, ENTPD5, NOL10, DHRS3, DCAF16, CCNH, CDK6, ZNF302, GAPDH, DIPK1B, DNAJC9, RCL1, UBA2, MAPRE1, MYC, RBPJ, MAP2K7, STX6, ERI3, TMEM161B, LPP, DHX40, S100A11, MPP2, GABPB2, CITED4, MRTFA, DHCR7, SNX5, SSBP4, NEMF, SEC23B, DYNC1LI1, GATA6, UACA, ILRUN, ATG2A, TAOK2, MOB3C, TMEM154, EPN1, DOLK, RTN4, HNRNPM, TRIM8, DDX6, ANKRD11, TBC1D8, ABL2, ATIC, EPC2, PHF6, ZCCHC7, TUFT1, ESF1, SNX10, LAMB2, BAZ1B, UBAP2L, NAV2, SSNA1, GUCD1, INA, TIMM10B, UTP14A, CDC42EP4, ADAM12, SRGAP1, ETS1, GALNT2, ACOT2, NDC80, HEATR1, CLU, RPL37A, USP47, TSC22D3, MSN, KDM1B, ZNF267, GPX3, DOCK5, CPSF6, IER5L, CEP55, CTSF, RAB18, TOP1, ERI1, IDH2, COL7A1, COASY, PGGHG, LRP6, OGT, CPA4, VSIG10, MAP2K3, EIF2S1, BTBD6, HPCAL1, NDRG1, TAP1, HMGB2, CSGALNACT2, AUP1, CLDN1, ZNFX1, MT1E, ACTL6A, SH2D3A, NR1D2, ADK, ARHGAP27, LASP1, AIDA, PRPF40A, MTMR6, TYSND1, NAV3, MAP4K2, EIF1, AKT3, UFM1, CCND3, IGF2BP1, CACTIN, DIDO1, MPHOSPH10, RIMS3, SLC45A3, CRYBG3, GRAMD4, COL13A1, COX6A1, SLC67A2, CEP135, USF1, SELENOW, GLUD1, NCF2, CEBPZ, CASP7, BCLAF1, ICE2, MYPOP, ATG12, REPS1, AZIN2, SLC44A1, SLC16A6, HMMR, ZMIZ2, GOLGA1, NOL9, FBXO21, FBXW5, ALDH1A3, SNW1, TUBG1, NEXN, MCM10, MARCKS, RBM3, RBMS1, VRK1, WNT7B, KCNAB2, ECT2, FBXL2, AMPD3, L1CAM, GOLGA2, UBE2S, RHBDD2, MRPS22, TMEM40, GSPT1, FAH, SLC38A1, VASN, TMEM185B, KLF7, TCIRG1, HJURP, SPDYE3, RPS24, ACSL3, RGS19, WBP1L, TMED2, AXIN2, MAGED1, WDR62, ACER2, PPIL4, LHPP, MRC2, MYH9, DDX21, IGSF3, PPP1R14B, NTN4, TRERF1, CHCHD1, RGMB, POLR2A, TEAD2, FOXM1, UNC45A, TARS1, SMAP2, TKT, PRAME, QPCTL, SCRN2, PLIN2, SHMT1, FAM168A, TXNL4B, NOB1, NCKAP5L, PTPRS, SNRPB, ETS2, CNOT9, ZNF772, PCNX4, ZNF138, NAT10, BMAL2, DUSP8, DNMT1, YARS1, PPL, ARHGAP29, UAP1, HSD17B12, PTMS, DBP, AIMP1, PPM1F, DIAPH3, THOC2, AURKA, POLD3, MKLN1, ETV1, MTREX, FDXR, MORF4L1, CKAP2, LRPPRC, PTGES2, SERINC2, PLD3, PRRC2C, POP1, NSMCE1, PGAM1, KCNN4, ERO1A, DDX56, DENND4A, SYT15, OBSCN, RHPN2, CHD7, TPX2, TOP3A, SLC6A6, SKIC2, PCBP4, VPS51, BCOR, TMEM132A, PDE12, PIP4K2B, NEIL3, RAB40C, WDR41, NR5A2, CALU, SOX18, PLPPR2, MYO18A, SUGP1, PSME2, TSPAN13, GNG12, ZNF480, DNPH1, PHLDA3, AGRN, DAGLA, IMPACT, B4GALT3, APP, NEDD4, SERPINH1, ATN1, GTF3C4, ACSL4, PITPNA, KRABD3, BCAR3, PIP5K1A, NT5E, PDGFC, GPAA1, AEN, TNFRSF10D, MFNG, MCOLN1, BUD31, MLH3, FZD9, PDCD11, RBBP9, MRE11, DDX24, SCD, KIF23, THUMPD3, SIPA1, ANK2, YTHDC1, FAM171A2, MLPH, NUP153, WDR75, SF3B1, MAPKBP1, TIPARP, RYBP, TRIO, FLOT2, MYOM3, LAMB3, ATL3, SLC47A1, HSD17B14, STX4, APRT, PPP1R3C, TAF9, OGA, RASA1, PHLDA1, CTSV, CKS2, JPT2, CAMSAP1, ZDHHC18, RRP12, IGFBP4, TEDC2, CFAP68, KLF10, SPAG5, WDFY2, NOLC1, HMGN4, BUD23, PNPLA6, ADRB2, GDE1, CMSS1, ZC3HAV1L, TPM3, PCID2, PUM3, RAI14, CIC, S1PR5, HAUS6, HSD17B4, CNBP, ECHDC1, KLHDC7A, MYO5A, LAMB1, ATP9B, U2SURP, EDN1, WDR36, NSRP1, MAP1LC3B, CYB5A, ARHGEF2, SPG11, CRNKL1, BORCS6, PDE4D, ISYNA1, NCOR2, PABPC4, PPP2R2A, ARHGEF28, PAFAH1B3, CSF1, MMGT1, PDLIM1, CEP290, ELP3, EAPP, IFI6, RNF157, ESD, DIS3, ELFN2, PTGES, ATF4, SRPK1, TUBA1A, NUDCD1, CKAP2L, TNFAIP1, LYPLA2, TFEB, H2BC12, TMEM14B, ABHD4, IP6K1, EEF1A1, ATP9A, USP21, CDC16, GTPBP4, HYOU1, MINPP1, SMARCA5, MTHFD1L, PDE4B, SEMA6B, MSI2, ADAMTS1, TSC22D4, RPAP2, NHSL3, PRKAA1, DUSP4, PDAP1, TSPAN9, WFS1, OLA1, INHBA, FUBP1, RAB9A, AMOTL2, TRA2B, TMEM230, HMG20B, COL6A1, NOP58, HIGD1A, CCDC59, SHTN1, CXCL2, TRAM1, DNM1, NAMPT, GALK1, ADCK5, GPRC5A, SEC22B, TFDP1, BTBD2, NOTCH2, RHOA, KDM5C, CUL4A, PHETA1, PCM1, CDIPT, CLASP2, AP1S2, AMMECR1L, ERRFI1, RNPS1, SKA1, ALKBH4, PGAP6, STAG2, VAV3, SYNM, GLRX3, MSRB2, HMCES, MET, TTC7A, DCAF4, ATP6V0E1, RHOT2, TRIB3, TPD52L2, PDGFD, FAM219A, PRMT5, ANPEP, CHTF18, FYTTD1, SEMA4B, CNTNAP3B, NPAT, OGFRL1, SSBP1, VEGFA, PANK2, STARD13, PSPC1, MYRF, KIAA1549L, SLC35F2, RPP25, FERMT2, PRKACA, MZT2A, MRPL35, RAP1GAP2, TCEA1, TUG1, MRPL1, TASOR2, GEN1, TSTD2, NFE2L2, SLC7A11, IRF2BP1, SH2D4A, INTS3, NCAPG, N4BP2, SLC25A11, EBI3, SCCPDH, PLEKHH3, PALLD, NOP14, CDKN2C, ZNF512B, STMN3, NF2, STUB1, ARPC3, PXDC1, RNF25, ZNF75A, ARMC7, ZNF358, JUN, RABL6, PACSIN2, SELENOH, ASF1B, DCTN4, ZNF33B, NME3, SLCO2B1, PAICS, CHML, CALM3, UBTD1, SPIRE1, ZNHIT6, ORAI3, ALDH18A1, LRATD2, SKA3, TRIM62, STC1, SIRT1, MKRN2, PSMB4, BCL9, PPP1R14A, SERTAD3, BMP6, TMEM179B, PTPRF, IRF3, SF3B3, SLU7, MCM4, SLC30A1, SLC2A4RG, PPP4C, DDB2, DHX15, WDHD1, LRRC58, MICB, NIBAN1, COPB1, KIF22, LGALS3BP, CNNM4, HSPA9, ELOF1, TSEN34, C1QTNF1, ARFGEF3, MAPK3, APLP1, BPGM, ARRDC3, CFAP251, SMC5, MKNK2, MRPL14, BBC3, EPB41L1, DGCR8, SCPEP1, RPL7, SLC29A4, MXI1, UCP2, IL22RA1, TAX1BP1, MITF, RRM2, PRR11, CD82, SENP3, BCL2A1, HMGA2, AURKB, TMEM209, OGDH, ZBTB7B, EIF3D, TAF1, SARS2, CUL2, RUSC1, PAQR5, DMAC1, TBC1D5, SCAMP5, KLF13, JPH2, LOC728743, ARHGEF4, SOWAHD, BTF3L4, BORA, MSRB1, ITM2C, RFC1, FGFR1, FNIP1, RRAD, VAV2, ITGA5, TRMT61A, SLC12A4, TMEM101, THOC5, VPS45, MCM7, XIAP, TMEM123, PIK3CD, AMMECR1, AOPEP, AZIN1, TNFRSF21, DCAKD, MRPS35, SGK2, GMPR2, UTP20, EPB41L2, FBXO5, LHX2, EPG5, FNTA, NCOA4, ARFGAP2, EIF3A, MRFAP1, ATP6V1A, UBL4A, NFKBIE, COPS2, PPP1R9B, EML2, RAB13, ZNF277, ELF1, TTC19, ODC1, AFDN, ZMYM3, SIM2, RHBDL3, FZD7, PAWR, PRELID3B, AK2, CYB561A3, ZNF672, ITGA6, SETD2, MGLL, STAT3, GART, TEP1, MAPKAPK5, PWWP3A, DCAF7, IPO5, TRAF6, PTPA, IL6, ASPHD1, NPM1, PRXL2A, PLPBP, GAA, SLC1A4, MAP7D1, RPS26, H2AJ, SIN3A, FUS, MAP3K12, ABI1, TOMM7, TAPBP, AKAP12, SBDS, PRKD2, TIMELESS, PCED1A, MPC2, TDP2, PHF5A, TTL, VSIR, MAP4K3, GARRE1, TSEN15, LIMD2, FAM89A, GNAI1, SLC33A2, SSR3, CEP170B, CD44, HSPA13, PEG10, PSMA7, CDK2AP1, ARL4C, PPP1R13L, AKT2, PITPNM1, QARS1, CPM, RBBP8, PLRG1, AP4E1, ASCC1, IFIT1, MELK, FLNB, IFT70A, CENPX, EIF5A, PTGR1, FOSL1, TCEAL3, EP400, AGFG2, PTBP1, ADAM11, ZNF574, CGN, LRFN1, TSN, CAPRIN1, UPF2, CYC1, PES1, SCRN1, MARS1, TMCC2, SYNCRIP, ANTXR1, ATP5F1A, TUBB4A, ZNF280C, TNFRSF1A, KYNU, BHLHE40, HMGB1, MYD88, NR2F1, GPCPD1, PSME3IP1, ACAA1, PRPF3, WDR1, ACOT7, SUOX, OXLD1, DENND3, COX17, LRRFIP2, ZNF551, SARS1, NUP155, TFAP2C, SNN, MISP, EREG, EIF2S2, THBS1, HERPUD1, RLIM, PALM, CDC5L, EXOSC8, ISCU, LDHA, EVA1B, TBK1, PON3, ZNF207, ANXA11, GTF2E1, PTOV1, DNMT3A, AHCTF1, WBP4, ZSWIM8, ICOSLG, LAMC1, NLN, PLXNB2, MGAT3, UTP18, TRAF7, PLPPR3, STAT2, MAP3K11, STMN1, TIMMDC1, CREB1, ECD, POLG, FBXW2, ZKSCAN1, GLYR1, B4GAT1, ASMTL, PSMD12, OFD1, TMEM161A, DAW1, JMJD8, MGST1, CFL1, PFKM, SYT15B, DTL, ZFHX3, AMH, CYB561, MRPS30, SLC43A2, SH2B3, KCMF1, RRN3, SUN1, CENPF, RAI1, MAFF, SRRM1, CCDC80, ALOXE3, MARVELD1, CEBPG, RAB5C, CDV3, LPCAT4, REEP2, FBXL19, RPS28, PLP2, UTP4, DIXDC1, SLC25A6, CANX, ADAMTS15, RELB, ABCB9, MDM2, CD24, HOXB9, VPS36, CKAP4, SBF1, CEP104, CARMIL1, GADD45A, CXXC5, THUMPD1, CCNA2, COL4A3, ATG13, PAQR7, AK4, BARD1, GAMT, NT5C3A, CHD3, NEU1, FBXO2, CALCOCO2, TOP1MT, APH1A, MEGF8, MCTS1, CNTROB, SPEN, EIF3H, ABCA2, PDE4DIP, BAX, PPP1CA, SLC9A7, TSLIG3A, IL11RA, XPO7, PLCD1, GRK5, IVNS1ABP, RBM28, LMO7, CENPU, PRDM4, RTKN, CD320, SEC61G, ECSIT, RPRD2, SERPINE1, HMGN2, RIF1, WDR35, WRN, BEX3, BRCA1, AKT1, FCHO1, DSE, UCHL1, RFTN1, SELENON, DARS2, MAP4, VDR, SLC9B2, PAF1, ALPK2, PLOD2, AKAP5, HFE, ANLN, UBA6, FARSB, SELENOO, IFITM3, PRRC2A, HMOX2, NCS1, SYNE1, CARS1, PTEN, KLHL25, CALM2, RFWD3, DDX10, KLF4, DDX54, RILPL2, ERGIC2, UBL5, CPSF3, GLO1, SUPT16H, ENGASE, FBLN1, CTNNAL1, ANKRD18A, EIF2A, PARD3, EDA2R, NMD3, PPP2R3A, CPNE1, TMUB2, EIF3E, GNPTAB, DBNDD1, CORO2B, TRMT10C, KMT5C, ZNF296, ENTPD7, BTBD10, TUBA1C, RC3H1, RECQL, MCL1, NUB1, PIK3C2B, CCDC102A, RGS3, BABAM2, GCC2, DHRS2, CDC6, MAP2K2, TGFBR2, ADORA2B, USP31, POLH, ICE1, LARS1, UPP1, ACSM3, CRAT, FANCI, PCLO, NPR3, VAMP3, CCL20, SLC7A1, TRNP1, U2AF2, CNTNAP3, SDC1, CEP57, ELF4, CD55, SLC26A6, WARS1, PLBD2, SCO1, DDX20, NTPCR, GDI2, POLR3C, GORASP1, PGRMC1, CTNNBIP1, CABIN1, KLHL21, TYW3, IL32, CPSF1, ACTB, HSP90AB1, ULK3, ABCC4, CTBP1, GPRC5B, GGNBP2, CCDC106, RPL4, CCS, PYGL, ANO8, SDF4, NUCLEOLIN, MTHFD2, DYNC1I2, BRSK2, ANXA1, OAS1, CCT2, ITPR3, NLGN2, EWSR1, ORC3, PCK2, CSNK2A1, TEDC1, HS6ST1, BLOC1S3, RPF2, HNRNPU, PLCH2, UTP11, MRI1, GLS, SGSM2, LONP1, MTCL2, NEBL, CEBPD, MTURN, SLC5A3, TGFB2, SMC4, CEP250, NUDT1, RUNX3, ADISSP, RXRA, RECQL4, BRIX1, SEC31A, SLC1A5, CASP8, RNF38, WASF2, SCFD1, THOP1, HHIPL2, AHNAK, PARP10, PSMB5, CCBE1, DHFR, ATAD2, MYO1B, BLZF1, HSPA1B, TPM4, TPP2, OLFML3, ERBIN, DMPK, NEDD4L, UBE2E3, SETX, ANKRD9, MT2A, MAP7D3, NXN, SMARCA1, ODR4, ZNF622, TMEM63B, PHLDB2, PAK1IP1, ENC1, LRPAP1, SMAD6, RIPK4, ZSWIM9, PHPT1, SOCS3, MRPS31, TXNRD1, PDCD6IP, CSE1L, PIAS3, SETD7, LDOC1, HSPA1A, MALSU1, NHERF1, PDK1, DNHD1, ADAM15, NT5DC3, SPTBN1, BLTP3A, IMPA2, ITGB1, EIF5B, PTPN14, UBE2M, RPS27L, DDR1, ORC5, MUC13, NSD1, AP1M2, STT3A, PPA1, GFPT2, MED15, ANXA2, PNKD, DHX29, JOSD1, EIF3J, SORD, TMEM165, TECPR1, PEX6, SEPTIN7, HS1BP3, CEMIP2, ANK1, PEPD, TSC22D1, FDPS, LARP4B, LAMC2, FCF1, ARID1A, AHCYL1, MNT, MYO1E, FKBP4, SFRP1, LTN1, DEDD2, CCN1, PFN2, COMMD6, ACCS, CSTF2, PRSS23, XYLT2, SMS, LITAF, DBI, PABPC1L, NAA35, FNBP1L, TTYH3, ZGPAT, ROMO1, SPRED2, BTG2, IRS1, CD38, TRMT6, LRRFIP1, GPR160, MAEA, SPATA20, PTPN2, SLITRK5, BCR, RARG, YME1L1, ENTREP3, PARP4, NUP214, ECM2, SACS, MVD, SERPINB8, ARSJ, SAV1, TBCK, KDELR1, RNF182, TRIAP1, ASPNAT, KARS1, TAOK1, CLSTN3, ALAD, GPC1, OAS3, NECTIN2, RRP15, COG5, WDR3, TRIM3, CD2AP, BNIP3, GMIP, MGAT5B, ACTN1, U2AF1, CHST12, ZRANB3, BAZ2A, SUPV3L1, ZFR, AATF, RAB3D, CCN2, PDE10A, GDF15, ST3GAL2, PPP1R26, SPR, APEH, SLC39A14, NOL11, SLC45A4, TRIP11, STIP1, FOXO3, NABP1, LLGL1, ARHGEF39, USP53, PLEKHG4, PSMG1, CA12, CNTNAP1, KAT7, WDR6, ORC4, ACTG1, MYPN, PTBP3, EIF3M, MRPL28, NR2F6, LAMA5, INPPL1, HELZ2, DMAC2, HOMER3, BLMH, ANXA5, CFAP97, THAP12, RHOBTB2, SLC35F5, NECAB3, PHLDB3, DRG1, LRRC45, CAMSAP2, MAPKAPK3, KCNF1, CEP68, SLC12A9, TNS3, CD70, NHERF2, ZFP36L1, TFG, YBX3, TUBGCP3, C1RL, NIP7, FIBP, SMURF2, SEPTIN2, TES, VLDLR, NEURL4, RPL22, RELA, CACFD1, MPST, CYB5B, PSMD3, RIN2, MYBBP1A, DGAT1, COPS3, IFT38, ACADVL, EPS8L2, ZNF274, ITGAV, LMNB2, ATP2A2, SLC2A6, COL18A1, KIAA0930, CCT8, TLE4, NAT14, MMP16, ULK2, SLC16A5, KDM4C, TSR1, CKS1B, PRDX3, KRT7, HEG1, CNOT10, KIF18A, EXOSC9, LGR4, MED19, HSPD1, BTN3A1, CNTNAP3C, SMC2, DKK3, BUB3, ACSS2, RPUSD1, ANXA3, DHX57, ZDHHC24, MNX1, KLF5, NOP56, UNKL, SCAF8, MTIF3, ZW10, NUDT16, FSTL3, QKI, RFX5, TNPO1, TOR4A, GSDMD, LIF, DAPK3, ADIPOR2, ISG20L2, DSG2, MTMR11, HSPG2, EEIG2, CHCHD10, MAPK8IP2, FAM193A, LIMK1, DOCK4, PSMD6, NIPAL1, MED29, MAPK1IP1L, PROSER2, SF3A3, PLGRKT, ARHGEF25, HACL2, ID1, EEF1A2, XRCC5, NCR3LG1, B4GALT1, HAPSTR1, ELOA, DYNLRB1, HES4, TGFBI, RPS15, DOCK7, SUSD2, VRK2, HIF1A, POLR2E, ZMAT3, CRCP, IQGAP1, STK40, MCM5, CPT1A, CDC20, FAF1, RBM14, ZNF488, GRPEL1, PGM1, FSTL1, AXL, VGF, STK11, SLC27A1, ZDHHC5, DCUN1D3, IFI27L1, DNTTIP2, MED6, DPP7, MOV10, ALKBH8, CAPNS1, RNPEP, KDM3A, CAST, C2orf68, DENND5A, UPK3B, EP300, IGF2BP3, PLCXD1, ARHGAP10, P4HA1, RAD18, VEZT, RPS6KA4, SF3A1, SMIM14, TRIM25, MSH2, BIRC5, ARRB1, DCBLD2, TMEM156, BCAT1, SLC16A3, CDCA2, NACC2, SLC2A1, HPSE, ZNF518A, ANXA6, MTLN, TJP1, SNRPD1, CAPZA1, PGP, EXOSC10, MAK16, SLX4, BNIP3L, NPTXR, NT5C2, TM4SF1, MIEF2, CCAR1, H4C9, VIM, CYBA, SMG7, IPO7, PSRC1, ZNF142, DAP3, PREB, C3orf18, ERP44, RPL29, MSANTD3, TRAF4, SRSF7, SPMAP2, USP8, GPT2, PEX2, IL1R1, HEXIM1, ARL8B, FBXW9, RND3, STX11, THEM6, VARS1, LYPLA1, IARS1, FRMD6, UBA1, RSL1D1, GOLT1B, RPAP3, RARS1, CCNY, EPS15, IMMT, RAB26, ZCCHC8, NFX1, HPRT1, KPNA4, PSMB9, RPS6KA1, CHST14, CSTB, ELOVL6, SAC3D1, ABHD5, AP3M1, VMA21, TXNRD2, MICAL2, KAZALD1, QSER1, DNAJC5, TBC1D4, CHD1, BTG3, PTPN13, MAP3K20, CD274, CXCL3, CFAP263, PTPRH, FAM216A, SLC25A10, FAM107B, GALNS, ZNF618, ELF3, FAHD1, CREM, MRPS26, TMEM160, CHPF, MLLT3, RBL1, KLF6, CNPPD1, ALDH3B1, ADGRB1, SP1, HGS, THRA, SGPL1, TMEM14C, PURB, GRAMD1B, SESN1, KLHL9, GLTP, GM2A, RPS4Y1, TNIP1, XBP1, PLOD1, P2RY6, CCDC28B, HNRNPA3, ZNF652, USP36, OTUD4, SRSF9, CUL7, TRIM67, CTSD, TSG101, TNFAIP2, AARS1, PGPEP1, RHOV, MIDN, PUM1, SRC, EFL1, HMOX1, SNU13, ECPAS, CREB5, NAA15, TNRC6A, DNAJB6, TRAF1, PHF21A, PPIH, SAMD9, CTNNA1, SLC27A5, MAT2A, NINJ1, MYL12A, PARVA, UHMK1, RPS6KB1, CDCA4, OSMR, PMAIP1, DDX50, ZNF692, UMPS, CENPA, LY6K, SH3KBP1, THOC1, KIAA1191, UBAP2, PXN, RNMT, SBK2, NFASC, CLIC1, CCDC85C, RABEPK, RBM24, CACNG7, SPOCK1, CLIP1, MAP1B, PCYOX1, TSC22D2, ADM, PGRMC2, REPIN1, USP37, ARHGAP35, RANGAP1, OTX1, SLC26A11, CAMK2G, NAGLU, PDIA6, UNC119, PACSIN3, SLC29A2, TCF12, ZNF587B, SFN, TCP1, RRBP1, PBX2, PCNX2, MARCHF4, FNDC3B, PPP1R15A, PSMA3, SDAD1, TOMM70, TNK2, KMT2A, RRM1, RNF20, ALDH1B1, GTF2H1, FLNA, PGD, IGFBP3, MAN2B1, PHAX, MAPK6, WDR43, ABCE1, SMO, ATP6V1D, SMG1, BMPER, FAABTP, FAF2, IRAK1, NAGA, SMC3, TFPI, POLR3A, RAB3GAP1, AP3B1, SBF2, ABHD8, RANBP2, MOK, RSF1, CCNG1, SCARA3, EHBP1L1, GMPPB, ENDOG, STC2, SRSF6, ATP6V1F, MRPL15, EPHB4, HK2, HDGFL2, SON, SLC16A9, DARS1, TWF1, STPG1, ICMT, MPDZ, NUP98, POLR2F, PVR, CTDSPL2, LRRC20, IGSF8, TMEM43, PIDD1, PRPF38A, FKBP8, LARP4, PTGER4, CBX5, CDKN3, LDLR, ARFRP1, RAP1B, DNAJC7, MLF2, PHF1, MED13, CHD5, IRAK2, QTRT2, NBPF3, TMC5, USB1, ORAI2, WRAP53, MEX3A, GGT7, SIRT3, DDX27, ZWILCH, SLC25A22, UBXN4, TRIB1, TSKU, SEPTIN10, TARBP2, ACTR3, EHD3, SET, GNAI3, LRRC8D, CD59, VPS35, MAP3K9, KIF3C, ST3GAL5, PRP4K, SLC25A1, CLIP2, MFN2, SKA2, ASTN2, DUSP1, SPATS2L, CD276, BAZ1A, IFI27L2, TMEM115, KSR1, JAK1, SIGIRR, ASXL1, RNF111, HNF1B, PIF1, PCYT1A, RETSAT, TGFBR3, UTP25, ANXA8L1, VCL, RBM47, UFL1, PITHD1, DCLRE1A, FIGNL1, SLC3A2, DIAPH1, SNX6, NFIB, MTA2, NME4, SNPH, POLR1E, SEH1L, KICS2, TIPE1, GPN1, AIMP2, EXTL2, INSIG1, USP15, E2F6, EFCAB10, MSL1, RCC2, HOXC13, YWHAZ, MEAF6, KIFC2, CDC42BPB, BAP1, RAB39B, LSS, HNRNPD, PLCD3, RNF145, FITM2, ANKRD33B, SFT2D2, ZNF292, RHPN1, TUBG2, YTHDF2, BCL3, ASAP1, FASTKD2, TWIST1, NACC1, RAB35, TYK2, OAZ2, AMPD2, IPO13, DTX3, AHDC1, CD99L2, PICALM, FAR1, NDRG3, PITPNB, FAM204A, CAD, RIOK3, IGF2BP2, SPAG9, G3BP1, CCZ1B, OGFR, RNFT2, SLC39A7, CKAP5, MXD3, CLIC4, SREBF1, AHRR, ZBTB21, GNL1, FOXC2, ACOT9, PAPPA, NID2, AKAP9, NDUFV1, TIMP2, OGFOD3, TXN, PIM2, ARHGEF9, SRFBP1, FGF2, GMPS, CHST3, KPTN, TNKS, PSMF1, TMEM94, SEC16A, SSU72, PLAA, PRCP, CELSR2, ENAH, MBOAT7, GPR135, LTB, ATG7, ABHD17A, TSPAN4, CIAO2B, PPRC1, STARD8, CASC3, TLE1, ATP6AP1, CCDC191, COIL, SH2B1, OSGIN1, SFPQ, CLMB, SMU1, SYNGR1, MIX23, BAG3, DDX42, EHMT2, GRB10, SSB, MGAT1, IL6ST, WNK2, BCAM, TNFAIP3, CUEDC1, NOMO3, LIFR, TMEM109, MYEF2, LTBR, PA2G4, GAS2L1, TSPAN15, COL12A1, GNPNAT1, EGFR, SESN2, PDIA4, GSDMB, DESI1, KIF13A, RUSC2, RPF1, SQSTM1, TNS2, POGLUT1, NR0B1, PSMB8, SLFN5, EZR, SMC6, PBXIP1, SLC19A1, UTP15, NRARP, SPTAN1, CYFIP1, NLRX1, ABCC5, GNL2, NUP107, CSNK2A3, MVK, NARS1, ANKRD13D, SLC25A23, GPI, FEM1C, ZNF777, KIF11, AJM1, TPM2, SGK1, PPID, PPIF, PNN, ADGRL1, ZBED1, LRIF1, LZTS2, CARD8, NOTCH3, CEP63, MEGF6, ACSS1, PEX5, DCAF17, TMEM37, RPS5, CAPN1, MYLK, SLC38A12, CTSL, AMIGO2, SMARCC1, GPATCH2L, ZNF350, SFR1, SUPT3H, ZNF219, PSAT1, CADM4, CNP, OPN3, DDX60L, PPP1R12A, GUF1, CUX1, SINHCAF, FZD2, OXSR1, PHGDH, IRS2, DNAJC2, EML3, CENPB, MTR, SEL1L3, GPRIN2, YIF1B, SLC25A24, TATDN3, SEMA4D, NMRAL1, MICALL2, SMOX, AMD1, RUNX1, UBR4, PHKG2, KCNQ2, GSN, ZMYND11, H3-3B, CPOX, PARN, TMEM170B, MAN2A1, RAC1, TTK, NOL8, GARS1, GFM1, BRCA2, RAB27B, BNC1, ETF1, FASN, C1QBP, NBR1, ADGRE1, TROAP, CAVIN1, ATP13A3, RLF, KCNMA1, FBXO45, SCRIB, MLEC, HSPB1, REEP5, PANK1, OCLN, ATRN, FOXO4, AQR, FKBP15, MOGS, DIAPH2, KIF20B, SRP72, RASAL2, RIOK2, ATXN7L3, TEX10, CDKN1A, TP53BP2, SF3B4, GPX8, SAMD4A, RSAD1, PABPC1, ID3, NFKB1, NR4A1, METTL9, PLAUR, HSBP1, ACBD4, EEA1, AIP, B4GALNT4, SORT1, CORO1C, BTBD1, SLBP, CCM2, NSMAF, ARFGAP1, MT1X, LPCAT3, CALR, PC, XRN2, LRP1
